Paper: PMC11565640 (part 3 of 3)
Source: Rummagene, which extracts columns of genes from supplementary tables. Genes are given as human symbols even where the study used another organism, and not in the table's order.

Column: jf4c06867_si_001.xlsx-ATAC-promoer_gene
Genes (126): ADAM22, ADGRL3, AKAP12, ANK2, ARHGAP36, ASPNAT, ATG5, BASP1, BDNF, BMAL1, BOLA3, C10orf90, C11orf96, C1QL3, CAB39, CASP14, CBFA2T3, CBLN2, CCDC33, CDH15, CFAP206, CFAP69, CHRD, CHRM3, COBLL1, COCH, CPED1, CRMP1, CRYGN, CSRNP2, CTDSPL, DAG1, DGKB, DLGAP4, ENTPD1, EPB41, ESRRG, ETV1, EWSR1, FABP3, FAM167B, FGD5, FGFR4, FOXJ1, GAB1, GALT, GATAD2B, GNPAT, GSE1, HCLS1, HDAC9, HEBP2, HNMT, ICMT, IGF2BP3, IQSEC1, KALRN, KAZN, LGALSL, LIMK1, MFRP, MID1, NAT8, NEUROD2, NEUROG2, NHERF2, NHSL3, NKAIN1, NPTX1, NR2E1, NTRK3, NXPH1, PCDH11X, PDE1B, PDE8A, PDK3, PHF21A, PID1, PIEZO2, PLCL2, PLEKHG5, PLXNA4, PPM1B, PRKAG2, PTGER2, PTPRN2, RAI2, RAPGEF3, RDX, RUNX1T1, SAMD11, SATB1, SELENOO, SHISA4, SKAP1, SLC12A5, SLC31A1, SLC4A7, SMIM12, SMPX, SOX5, SP7, SRCIN1, SSBP3, ST7, STXBP6, SUSD3, TAF4B, TAL1, TBX21, TESPA1, THRB, TMEM200A, TMEM229B, TRIM54, TRPA1, TRPS1, TSHZ1, TSKU, TSPAN14, UNC5C, WDR86, WNK2, WNT3A, XKR4, ZEB1

Column: jf4c06867_si_001.xlsx-ATAC-Unnamed_5
Genes (118): ARNT2, ATF3, ATF7, BHLHE40, BHLHE41, CENPB, CREB3, CREB3L4, CREM, CTCFL, E2F1, E2F2, E2F4, E2F6, EGR1, EGR2, EGR3, EGR4, ELF2, ELF4, ELF5, ELK1, ELK3, ELK4, ERF, ERG, ETS1, ETS2, ETV2, ETV3, ETV5, ETV6, FEV, FLI1, FOXI1, GLIS2, GMEB2, HES1, HES2, HEY1, HEY2, HIF1A, HINFP, INSM1, KLF10, KLF11, KLF13, KLF14, KLF15, KLF16, KLF17, KLF2, KLF3, KLF4, KLF5, KLF6, KLF9, MAX, MAZ, MLX, MLXIPL, MNT, MYC, MYCN, NFYA, NFYB, NFYC, NHLH1, NRF1, OVOL2, PAX5, PLAG1, PLAGL2, POU3F4, RFX1, RFX2, RFX3, RFX4, RFX5, RFX7, RREB1, SOHLH2, SP1, SP2, SP3, SP4, SP8, SP9, SPDEF, TCF3, TCFL5, TFAP2B, TFAP2C, TFAP2E, TFDP1, TFE3, TFEB, TFEC, THAP11, VEZF1, YY1, YY2, ZBTB14, ZBTB33, ZBTB7A, ZBTB7B, ZFP42, ZFP57, ZIC1, ZIC3, ZIC4, ZIC5, ZNF143, ZNF148, ZNF263, ZNF460, ZNF682, ZNF740

Column: jf4c06867_si_001.xlsx-ATAC-overlap_genes
Genes (169): AASS, ABTB3, ADAM22, ADGRG2, ADGRL2, AFAP1L1, AKAP9, ALDH1A2, ANKS1B, APP, ARAP2, ARHGAP36, BCOR, BNIP3, BOD1L1, CACNA2D1, CACNB2, CAMKV, CAPN6, CCDC181, CCSER1, CDH13, CIDEC, CLASP1, CLDN12, CLVS2, COCH, COL25A1, COLEC11, CREB5, CRMP1, CUX1, DACH1, DCP1A, DGKI, DOCK9, DRAXIN, EGLN3, EPB41, EPB41L2, EPG5, EPHA4, ERG, ESRRG, ETS1, F13A1, FABP3, FBXL3, FBXL5, FEZ1, FGF14, FOXO6, FOXP2, GAB1, GAL, GALNT18, GJD4, GNAS, GOLGB1, GRIP2, GRM8, HAS3, HEBP2, IBTK, ICE1, IGF2BP2, INSIG1, IQSEC1, IRF5, JCAD, KAZN, KCNH1, KCTD12, KIAA0513, KIAA1217, KMT2C, KTN1, LARP4B, LATS2, LSAMP, MAMLD1, MCAM, MCF2L, MED12L, MGLL, MICAL1, MINAR1, MLPH, MRC1, NBEAL2, NEBL, NECTIN1, NMU, NPAS3, NPTX1, NRCAM, NTRK3, NXPH1, PALM2AKAP2, PCCA, PCDHGC5, PDE1B, PDK3, PDK4, PDLIM5, PLAG1, PLXNA1, PLXNA4, PLXNB2, PNISR, PPM1L, PPP2R5A, PRIMA1, PRKAB2, PSD3, PTDSS2, PTPN21, RAB30, RAPGEF3, RHOU, RIPOR2, RNF217, RPS6KA5, RTTN, RUNX1T1, SAXO1, SDC2, SEC16A, SFXN3, SH2B1, SH3BGRL, SH3BP5, SLC12A4, SLC15A2, SLC29A4, SNAP91, SOX6, SRCIN1, ST6GAL1, SUSD3, SYT2, TBX18, TCF4, TCF7L2, TEK, TENM2, TESPA1, TFCP2L1, TGFBR3, THSD7A, TMEM213, TOX, TPD52, TRIM2, TRIM25, TSKU, UBAP1, USP25, USP6, VCAN, WIPF3, WNK2, WNT8B, WNT9A, XKR4, ZBTB32, ZDHHC8, ZEB1, ZFHX4

Column: jf4c06867_si_001.xlsx-ATAC-Unnamed_7
Genes (1000): AAAS, ABCB5, ABCF2, ABHD12B, ABLIM1, ACLY, ACOT11, ACOT8, ACSL4, ACTA2, ACTB, ACTG1, ACTG2, ACTR6, ACY1, ADA, ADAM12, ADAM8, ADAMTS10, ADAMTS14, ADAR, ADGRG7, ADHFE1, ADK, AFG2A, AGMAT, AIFM2, AIMP2, AKAP5, AKR1A1, ALDH4A1, ALG10, ALG14, ALG3, ALKBH1, ALPK1, AMZ2, ANAPC16, ANAPC5, ANGPTL6, ANK1, ANKRD16, ANKRD39, ANKRD9, ANP32B, ANXA8L1, APC2, APEX1, APOO, ARFGEF3, ARHGAP33, ARHGAP39, ARHGAP40, ARHGDIA, ARHGEF1, ARL11, ARMC10, ARMC7, ARPC1B, ARPC5L, ARRDC2, ARVCF, ASCL4, ASF1A, ATAD3B, ATP5F1B, ATP5IF1, ATP5MC1, ATP5MC3, ATP5MF, ATP5MG, ATP7B, ATP8B3, ATXN10, AVPI1, B3GALNT1, B4GALNT3, B4GALT4, BAK1, BANP, BBLN, BBOX1, BCAN, BCAS1, BCCIP, BCL2L14, BCL7B, BCO2, BDNF, BEND4, BHLHA15, BIRC7, BLACAT1, BLM, BMPER, BOK, BRAT1, BRF1, BRINP1, BRIX1, BTBD8, BTK, BUD23, BYSL, C10orf90, C12orf43, C14orf132, C15orf62, C1QBP, C1QTNF12, C22orf39, C5orf63, C7orf25, CABCOCO1, CABLES1, CABP2, CALHM2, CAMK1G, CAPN11, CAPN14, CAPN8, CAPN9, CAPZA1, CARHSP1, CARMIL2, CARNMT1, CASKIN2, CASP1, CASTOR1, CAVIN4, CBARP, CBX5, CBY1, CCDC137, CCDC142, CCDC51, CCDC61, CCDC9, CCDC92, CCDC97, CCL4, CCN4, CCN5, CCNB1, CCND3, CCNI2, CCT3, CCT7, CD320, CD34, CD7, CD74, CDC25A, CDC6, CDC7, CDCA7, CDCA7L, CDH6, CDK1, CDK10, CDK18, CDK2, CDK2AP2, CDKN1A, CDKN2B, CDKN3, CEBPB, CELSR1, CELSR3, CEMIP2, CENPA, CENPH, CENPS, CENPW, CENPX, CEP15, CERS6, CFAP100, CFAP45, CFAP54, CFDP1, CHAF1A, CHCHD1, CHEK1, CHN1, CHRAC1, CHRNA6, CHRNB3, CHST12, CHST4, CIAO1, CIART, CKS1B, CLBA1, CLNS1A, CLP1, CMPK2, CNIH1, CNTN4, COL12A1, COLEC10, COLGALT1, COMT, COPS5, CORO1C, COX14, COX16, COX18, COX8A, CPLANE2, CPSF4, CPT2, CRACDL, CRB2, CREM, CRISPLD2, CS, CTHRC1, CTNS, CTU2, CUEDC2, CYB5D2, CYCS, CYP11A1, CYP24A1, CYP3A5, CYTH4, CYTL1, DACT1, DBN1, DCAF11, DCAF15, DCHS2, DDAH1, DDX21, DDX27, DDX54, DECR2, DEF8, DEGS1, DENND2A, DGKK, DHFR, DHODH, DHRS3, DHX37, DIMT1, DLAT, DLG2, DMAP1, DNAAF10, DNAAF2, DNAAF6, DNAJB1, DNAJB11, DNER, DNLZ, DOHH, DOK2, DOLPP1, DPT, DPY30, DQX1, DTL, DUSP21, DUSP4, DUSP6, DYNC1I1, DYNLL1, DYNLT1, DZIP1L, E2F2, ECHDC2, EIF2B2, EIF2B3, EIF3J, EIF4G1, EIF4G2, EIF5, EIF6, ELK3, ELOF1, ELP6, EMC6, EME1, EMILIN2, EML3, EML4, EMP1, ENTPD7, ENTR1, EOGT, EPHA2, EPM2A, EPN3, ERCC6L, ERICH5, ERLIN1, ERP29, ESCO2, ETV1, ETV4, EVA1B, EXO1, EXOC3L1, EXOSC7, EXPH5, F2RL2, F8A3, FABP7, FADD, FAHD1, FAM43A, FAM78A, FANCA, FANCD2, FANCF, FANCG, FARSB, FASTK, FBF1, FBL, FBXL12, FBXL7, FBXO40, FBXO42, FDPS, FEN1, FERMT1, FIGNL1, FJX1, FKBP11, FKBP4, FLT4, FMO3, FNDC10, FNTB, FOXD1, FOXL1, FRMD1, FSCN1, FUNDC1, FZD7, FZD8, G3BP1, GAD2, GADD45B, GADL1, GANAB, GART, GAS6, GBX2, GCK, GCNA, GCSH, GDF6, GFER, GFM2, GGCT, GGPS1, GHSR, GINS2, GINS3, GIT1, GK2, GLCE, GLE1, GLRX2, GMNN, GMPR2, GNG13, GNMT, GNPDA2, GOT2, GPN2, GPR142, GPR157, GPR158, GPR161, GPRIN1, GPS2, GRIN2B, GSS, GTF2A2, GTF2E2, GTF2F2, GTF2H4, GTF3A, GTF3C2, GTF3C6, H2AX, H2AZ1, H3C13, HARS2, HAS2, HAUS1, HBEGF, HDDC2, HELLS, HEXD, HEXIM1, HINT2, HLA-DMA, HMGA1, HMGA2, HMOX1, HNRNPAB, HNRNPUL1, HOXA1, HOXB3, HPF1, HPS6, HPSE2, HS1BP3, HS6ST3, HSD11B1L, HSD11B2, HSD17B10, HSP90AA1, HSP90AB1, HSPA14, HSPA4L, HSPA8, HSPB1, HSPB7, HSPD1, HTR2C, HTR4, HUNK, HYAL2, HYAL3, HYKK, HYOU1, IAH1, IBA57, ICOSLG, ID1, ID2, ID4, IFT38, IFT43, IGBP1, IGDCC3, IGF2BP1, IGFBP4, IGSF1, IKBKE, IL11RA, ILF2, ILKAP, IMMT, IMP3, IMPDH2, ING3, INPP5D, INSIG2, INTS5, IPCEF1, IPO13, IPO9, IQCH, IQSEC3, ISYNA1, ITGA11, ITGA2, ITGB4, ITPA, JAGN1, JAML, JMJD6, JPT1, JUND, KANK4, KCNE5, KCTD10, KGD4, KHDRBS2, KIAA1210, KIAA1614, KIAA1755, KIF25, KIF4B, KIFC1, KIRREL3, KLHDC8B, KLHL10, KLHL26, KPNA7, KRT23, KRT7, KTI12, KYAT1, L3MBTL1, L3MBTL2, LAMB3, LASP1, LAT2, LCMT2, LCTL, LDHB, LHX4, LIG1, LIMCH1, LIPT2, LLPH, LMBR1L, LMF1, LMF2, LMNB1, LMNB2, LMO1, LMOD1, LRFN5, LRRC32, LRRN1, LSM6, LUM, LYPD6, LYPLAL1, LYRM2, LYSMD1, LZTS1, MAMDC2, MANBAL, MAP2K2, MAP7, MAST3, MATR3, MBD3, MCM2, MCM5, MCM6, MCOLN3, MCTP2, MCUB, MDH2, ME3, MED27, MED29, MED6, METTL13, METTL27, MFSD2A, MGARP, MGME1, MICOS13, MIF, MINDY4, MIPOL1, MIS12, MLEC, MMP28, MMS19, MOBP, MOGS, MPG, MRPL14, MRPL19, MRPL20, MRPL23, MRPL28, MRPL34, MRPL41, MRPL51, MRPS18A, MRPS9, MSLN, MSMB, MTA2, MTERF3, MTERF4, MTHFD1L, MTHFS, MUC1, MUC4, MUTYH, MYB, MYBPC3, MYG1, MYL9, MYOCD, MYOZ3, MZT2B, NABP1, NALCN, NCAM1, NCAPH, NCBP2, NCF4, NDC1, NDUFA6, NDUFA7, NDUFA8, NDUFAB1, NDUFAF8, NDUFB9, NDUFS7, NEFL, NEMP1, NEURL1, NFKBIB, NGEF, NHLRC1, NHP2, NIF3L1, NIFK, NKRF, NME8, NMI, NOC2L, NOL12, NOL7, NONO, NOP56, NPEPL1, NPM3, NR2C2AP, NRG1, NRG4, NSUN2, NT5E, NT5M, NTMT2, NTNG2, NUAK2, NUBP2, NUDT16L1, NUDT21, NUDT7, NUP160, NUP210L, NUP35, NUP37, NUP93, NUTF2, NXF1, NXT2, OMA1, ORC1, ORC6, OSGEPL1, PA2G4, PAK1, PAMR1, PCBP2, PCNA, PCSK7, PDE9A, PDGFRA, PDSS2, PDZRN3, PEBP1, PGAM5, PGBD5, PGD, PGK2, PHB1, PHC2, PHETA1, PHLDA1, PHLDA2, PHLDB1, PHTF1, PIN4, PKIA, PLAAT1, PLB1, PLCB1, PLCB4, PLD6, PLEK, PLIN3, PLK2, PLPP4, PLXNA2, PM20D2, PMFBP1, PMPCB, PNPO, POLD2, POLE, POLE2, POLE3, POLR1A, POLR1B, POLR2I, POLR2L, POLR3B, POLR3GL, POLR3K, POM121C, POMK, POSTN, PPAT, PPCS, PPEF2, PPIA, PPM1M, PPOX, PPP4R2, PREP, PRIM2, PRKAR2A, PRKCB, PRMT5, PRPH, PRR5, PRRT1B, PRTFDC1, PSIP1, PSMA5, PSMA7, PSMB2, PSMB3, PSMB4, PSMB5, PSMC3IP, PSMD1, PSMD11, PSMD12, PSMD14, PSMD4, PSMD6, PSMF1, PSMG1, PSMG3, PSTPIP1, PTBP1, PTGER3, PTGES, PTGES3, PTMS, PTP4A2, PTRH2, PTRHD1, PTTG2, PUS3, PYCR1, PYCR3, PYGO2, PYM1, QTGAL, RAB11FIP3, RAB19, RAB44, RABIF, RAD18, RAD23A, RAD51, RAP1GAP, RAP1GDS1, RBBP7, RBFA, RBM12B, RBM24, RBM8A, RCC1L, RCHY1, RDH11, RDH14, RDH5, RELT, RERGL, RFX5, RFXAP, RGS20, RHOBTB2, RHOT2, RIC8B, RIF1, RITA1, RNF207, RNGTT, RPA2, RPL36, RPP38, RRM2, RRP9, RRS1, RSL1D1, RTN1, RWDD2B, RXRG, SACK1H, SAMD11, SAMD15, SARDH, SARS2, SAYSD1, SCO2, SDF2, SEC11A, SEC61G, SELENOH, SENP8, SEPTIN8, SFRP2, SFT2D3, SGK1, SH3BGRL2, SH3GL3, SHISA2, SHISAL1, SHLD2, SHQ1, SIMC1, SLA, SLC12A8, SLC20A1, SLC25A20, SLC25A26, SLC25A37, SLC25A39, SLC26A1, SLC2A10, SLC2A11, SLC2A12, SLC35A1, SLC35E3, SLC35F2, SLC36A4, SLC39A3, SLC39A8, SLC4A11, SLC5A6, SLC67A1, SLC6A12, SLC6A4, SLC6A9, SLC75A1, SLC7A3, SLC8A1, SLC8A3, SLCO5A1, SMAD1, SMAD6, SMAD9, SMARCA5, SMDT1, SMG8, SMIM18, SMOC1, SMTN, SMUG1, SNAI1, SNAPC3, SNAPIN, SNCG, SNRNP25, SNRNP40, SNRPD1, SNRPF, SNTA1, SNX21, SOX8, SPATA2L, SPDYA, SPECC1, SPINK2, SPNS3, SPR, SPRY4, SRA1, SRP14, SRPX2, SRSF3, SRXN1, STAB1, STEAP1, STEAP4, STING1, STIP1, STOM, STRIP1, STUB1, STX11, STXBP3, SUDS3, SYCE2, SYNGR2, SYP, TADA3, TAF13, TAF1C, TAF4B, TAFA5, TAS1R3, TASP1, TBCB, TBXAS1, TCOF1, TCP1, TCP11, TEKT5, TENT5A, TENT5B, TGFBI, THAP1, THNSL1, THOC5, THOP1, THUMPD1, TIMELESS, TIMM13, TIMM22, TLCD3A, TMCO4, TMEM158, TMEM161A, TMEM184A, TMEM214, TMEM223, TMEM229B, TMEM47, TMEM62, TMT1A, TMUB1, TNFRSF14, TNFRSF1A, TNFRSF1B, TNFRSF8, TNS4, TOMM34, TOMM5, TOMM6, TOR1A, TOR3A, TP53RK, TPGS1, TPI1, TPM1, TPM4, TRABD2B, TRAF3IP2, TRHDE, TRIM58, TRMT9B, TRPC6, TRPM2, TRPV3, TRRAP, TSR1, TTLL6, TTYH3, TUBA1A, TUBB2A, TUBB3, TXNL4A, TYSND1, UBB, UBE2I, UBE2L3, UBE2N, UBE2V1, UBE3D, UCHL3, UFC1, UGT1A1, UHRF1, UNC45A, UNG, UPP2, UQCC1, UQCC3, UQCR10, UQCRB, UROD, VAMP2, VASH2, VBP1, VCP, VDAC3, VEPH1, VIP, VPS16, VPS37C, VPS51, VPS72, VTA1, VWA5B1, VWC2L, WBP1, WDR18, WNT5B, WSCD1, XK, YRDC, YWHAH, ZBED1, ZC2HC1C, ZC3H10, ZC3H14, ZC3H7B, ZDHHC16, ZFAND2A, ZFP64, ZMYND19, ZNF746, ZNF800, ZSWIM1

Column: jf4c06867_si_001.xlsx-ATAC-Unnamed_9
Genes (10): CREM, E2F1, E2F2, ELK3, ETV5, MLXIPL, MYCN, POU3F4, RFX5, TCFL5
